Paper: PMC9902211
Gene lists read by software from the paper's tables and supplementary files (Rummagene). Names were converted to human gene symbols, whatever the organism studied; row order is not kept.

Column: v1.xml-Table_1-Gene
Genes (37): FMO2, SPG7, SLC28A3, SLC10A2, ABCB1, GSTM1, NOS3, SLC28A1, ABCB4, HFE, CELF4, ABCC5, SLC22A7, TTN, CYBA, ABCC1, ABCC2, RARG, FMO3, SLC22A17, ATP2B1, CYP3A5, HAS3, ADH7, UGT1A6, PRDM2, SLC22A6, NQO1, CBR3, PLCE1, NCF4, SULT2B1, ETFB, CAT, HNMT, RAC2, POR
